Paper: PMC13677786
Gene lists read by software from the paper's tables and supplementary files (Rummagene). Names were converted to human gene symbols, whatever the organism studied; row order is not kept.

Column: supporting_information_bbag572(1).docx-2-Gene
Genes (50): CBLC CRK DOK4 EFNA2 EFNB1 EFNB3 EPHA1 EPHA3 EPHA4 EPHA8 EPHB3 ERBB4 FARP2 FGF20 FGF23 FGFR3 FGFR4 GRB14 IGDCC3 IGF1R INSR IRS1 KITLG NEO1 NRTN NTN1 PIK3CA PIK3CB PIK3R2 PIK3R3 PLXNC1 PLXND1 PTS RASA1 REM1 SEMA3C SEMA3D SEMA3E SEMA3F SEMA3G SEMA4C SEMA4G SEMA6A SEMA6D SEMA7A SHC2 SLIT1 SLIT3 SPRY4 UNC5B

Column: supporting_information_bbag572(1).docx-2-Gene_1
Genes (49): ABL1 ARTN CRKL EFNA3 EFNA4 EPHB1 EPHB6 ERBIN FGFRL1 FRK FRS2 FRS3 GAB2 GFRA2 GIPC1 GRB10 IRS2 MAP2K7 NEDD9 NRAS NRP2 NTF3 NTF4 PIK3R1 PLXNA1 PLXNA2 PLXNA3 PLXNA4 PLXNB1 PLXNB2 PLXNB3 RET ROBO1 ROBO2 SDK2 SEMA3B SEMA4B SEMA4D SEMA4F SEMA6B SEMA6C SHC1 SHC3 SLIT2 SOS1 SPRY2 SRC UNC5C YES1

Column: supporting_information_bbag572(1).docx-2-Gene_2
Genes (46): BCAR1 BCAR3 BCR BTC DOK5 DOK6 DRAXIN EFNA1 EML4 EPHA10 EPHA2 EPHA6 EPHA7 EPHB2 EPHB4 ERBB3 EREG EVA1C GAB1 GFRA1 GFRA3 KLB LINGO1 LTK MEMO1 MICAL1 MPZL1 MST1R NRG1 NRG2 NRG4 PLCG1 PSPN PTK2 PTK6 PTPN11 PTPN12 RAPGEF1 ROBO3 RRAS RTN4 SEMA4A SHB SOCS4 SOCS7 SOS2

Column: supporting_information_bbag572(1).docx-3-Gene
Genes (26): BCAR1 BTC EFNA1 EPHA10 EPHA2 EPHB2 EPHB4 ERBB3 EREG GAB1 GFRA1 LINGO1 LTK NRG1 NRG2 NRG4 PLCG1 PTK2 PTPN11 PTPN12 RAPGEF1 RRAS SHB SOCS4 SOCS7 SOS2
